Paper: PMC7186533
Source: Rummagene, which extracts columns of genes from supplementary tables. Genes are given as human symbols even where the study used another organism, and not in the table's order.

Column: 41423_2020_447_MOESM1_ESM.docx-1-Antigen
Caption: n = 4; severe, n = 5; and critical, n = 3; Supplementary Fig. **1a**  Supplementary material_Revised
Genes (20): CCR5, CCR7, CD14, CD19, CD24, CD27, CD28, CD4, CD5, CD68, CD8A, CXCR3, IL10, IL4, IL6, IL7R, MRC1, NCAM1, PTPRC, SELL
